Paper: PMC12049538
Source: Rummagene, which extracts columns of genes from supplementary tables. Genes are given as human symbols even where the study used another organism, and not in the table's order.

Column: 41598_2025_99317_MOESM1_ESM.docx-0-Gene
Genes (5): BAX, HMMR, CASP8, BECN1, CDKN1A
